Paper: PMC12618074 (part 1 of 2)
Source: Rummagene, which extracts columns of genes from supplementary tables. Genes are given as human symbols even where the study used another organism, and not in the table's order.

Column: jci-135-180927-s159.xlsx-Figure_4-AGR3
Genes (1354): ABHD12, ABHD2, ACADVL, ACAT1, ACBD3, ACOX2, ACTB, ACTG1, ACTR2, ACTR3, ADCY1, ADIRF, AGR2, AHCYL1, AHSA1, AIMP1, AKAP9, AKIRIN2, AKR1A1, AKR1C1, AKR7A2, ALCAM, ALDH9A1, ALKBH7, ANAPC11, ANAPC16, ANKRD37, ANP32B, ANTKMT, ANXA2, AP1S1, AP2M1, AP2S1, APLP2, APOD, APP, APRT, AQP3, AREG, ARF1, ARF4, ARF6, ARHGDIA, ARHGDIB, ARID4B, ARL1, ARL2, ARL3, ARL5A, ARL6IP1, ARL6IP4, ARL6IP5, ARL8B, ARLN, ARPC1A, ARPC1B, ARPC3, ARPC4, ARPC5, ASAH1, ASPH, ASPHD1, ATF3, ATF4, ATOSA, ATOX1, ATP5F1A, ATP5F1B, ATP5F1C, ATP5F1D, ATP5F1E, ATP5IF1, ATP5MC1, ATP5MC2, ATP5MC3, ATP5ME, ATP5MF, ATP5MG, ATP5MJ, ATP5MK, ATP5PB, ATP5PD, ATP5PF, ATP5PO, ATP6AP1, ATP6AP2, ATP6V0B, ATP6V0C, ATP6V0D1, ATP6V0E1, ATP6V1F, ATP6V1G1, ATRAID, ATRX, AURKAIP1, AZGP1, AZIN1, B2M, B4GALT1, BAG1, BAG3, BANF1, BAX, BAZ1A, BBLN, BCAM, BCAP31, BCL2, BHLHE40, BLOC1S1, BLVRB, BMPR1B, BNIP3L, BPTF, BRD2, BRI3, BRK1, BSCL2, BSG, BST2, BTF3, BTG2, BUB3, BUD23, BUD31, BZW1, BZW2, C11orf58, C12orf57, C18orf32, C19orf53, C1QBP, C1orf122, C1orf21, CA12, CA2, CACYBP, CALM1, CALM2, CALM3, CALML3, CALR, CALU, CAMK2N1, CAMLG, CANX, CAP1, CAPN2, CAPNS1, CAPZA1, CAPZA2, CAPZB, CARTPT, CAST, CBX3, CBX4, CCDC107, CCDC47, CCDC57, CCDC59, CCDC85B, CCND1, CCNH, CCNI, CCT2, CCT3, CCT4, CCT5, CCT6A, CCT7, CCT8, CD151, CD164, CD24, CD36, CD44, CD46, CD59, CD63, CD81, CD9, CDC42, CDH1, CDK2AP1, CDKN1A, CDV3, CEBPB, CEBPD, CEP15, CERS2, CFB, CFL1, CHCHD10, CHCHD2, CHCHD5, CHD4, CHGA, CHGB, CHLSN, CHMP2A, CHMP5, CHST1, CHURC1, CIAO2B, CIB1, CIRBP, CITED1, CITED2, CKLF, CKS2, CLDN3, CLDN4, CLDN7, CLEC11A, CLEC3A, CLIC1, CLTA, CLTB, CLTC, CLU, CMTM6, CNBP, CNIH4, CNPY2, COMMD3, COMMD6, COMT, COPE, COPS6, COPS9, COPZ1, COX14, COX16, COX17, COX20, COX4I1, COX5A, COX5B, COX6A1, COX6B1, COX6C, COX7A2, COX7A2L, COX7B, COX7C, COX8A, COXFA4, CP, CPB1, CPE, CPNE3, CRABP2, CREG1, CRIP1, CRIP2, CSDE1, CSNK2B, CSRNP1, CSRP1, CST3, CST6, CSTB, CTNNA1, CTSA, CTSD, CTSH, CUTA, CXCL14, CXXC5, CYB5A, CYB5R3, CYC1, CYCS, CYRIB, CYSTM1, DAD1, DBI, DCTN3, DCXR, DDAH2, DDIT3, DDIT4, DDRGK1, DDT, DDX17, DDX21, DDX24, DDX6, DEDD2, DEGS1, DEK, DHCR24, DHRS7, DNAJA1, DNAJA2, DNAJB1, DNAJB4, DNAJB6, DNAJB9, DNAJC1, DNAJC12, DNAJC19, DNAJC3, DNAJC8, DNPH1, DPM3, DPP7, DPY30, DRAP1, DSP, DSTN, DUSP1, DUSP2, DUSP23, DUSP4, DUSP5, DUT, DYNLL1, DYNLRB1, DYNLT1, DYNLT3, EBNA1BP2, ECH1, ECHS1, ECI1, ECM1, EDF1, EDIL3, EEF1A1, EEF1A2, EEF1B2, EEF1D, EEF1G, EEF2, EFNA1, EGR1, EGR3, EGR4, EID1, EIF1, EIF1AX, EIF1B, EIF2S2, EIF2S3, EIF3A, EIF3D, EIF3E, EIF3F, EIF3G, EIF3H, EIF3I, EIF3J, EIF3K, EIF3M, EIF4A1, EIF4A2, EIF4A3, EIF4B, EIF4H, EIF5A, EIF5B, EIF6, ELAPOR1, ELF3, ELL2, ELOB, ELOC, ELOVL5, ELP2, EMC3, EMC7, EMP2, ENO1, ENSA, ENY2, EPC1, EPCAM, EPHX1, EPRS1, ERGIC3, ERH, ERP29, ERP44, ERRFI1, ESR1, ETF1, ETFB, ETS2, EVA1B, EZR, F11R, FAAP20, FAM120A, FAM162A, FAM174A, FAM177A1, FAM241A, FASN, FAU, FBP1, FDPS, FIS1, FKBP4, FKBP8, FLNB, FOS, FOSB, FOXA1, FTH1, FXR1, FXYD3, FXYD5, G3BP1, GABARAP, GABARAPL2, GADD45A, GADD45B, GADD45G, GADD45GIP1, GAMT, GAPDH, GASK1B, GATA3, GCLC, GCLM, GCSH, GDF15, GDI2, GEM, GGCT, GHITM, GJA1, GLRX, GLUL, GNAI2, GNAI3, GNAS, GNB1, GNB2, GNG10, GNG5, GOLGA4, GPX4, GRB14, GRB2, GSPT1, GSTK1, GSTM3, GSTO1, GTF2H5, GTF2I, GTF3A, GTF3C6, GUK1, H1-10, H1-2, H2AC6, H2AJ, H2AZ1, H2AZ2, H2BC21, H3-3A, H3-3B, HACD3, HADHA, HAX1, HBEGF, HDGF, HDLBP, HERPUD1, HES1, HES4, HEXA, HEXB, HIGD1A, HIGD2A, HINT1, HIPK2, HLA-A, HLA-B, HLA-C, HM13, HMGA1, HMGB1, HMGB2, HMGB3, HMGN1, HMGN2, HMGN3, HMOX1, HNRNPA0, HNRNPA1, HNRNPA3, HNRNPAB, HNRNPC, HNRNPD, HNRNPDL, HNRNPF, HNRNPH3, HNRNPK, HNRNPM, HNRNPR, HP1BP3, HSBP1, HSD17B10, HSP90AA1, HSP90AB1, HSP90B1, HSPA1A, HSPA1B, HSPA4, HSPA5, HSPA6, HSPA8, HSPA9, HSPB1, HSPE1, HTATIP2, HTRA3, IARS2, ICAM1, ID3, IDI1, IDS, IER2, IER3, IER3IP1, IER5, IER5L, IFI27L2, IFI6, IFNGR2, IGFBP2, IGSF1, IL6ST, ILF2, IMPDH2, IQGAP1, IRF1, IRF2BP2, IRS2, IRX2, ISCU, ITGAV, ITM2B, ITPRID2, JAK1, JPT1, JTB, JUN, JUNB, JUND, KCNC2, KCNE4, KCNJ3, KCNK15, KDELR1, KDELR2, KHDRBS1, KIF5B, KLF10, KLF2, KLF6, KMT2E, KPNB1, KRT10, KRT15, KRT18, KRT19, KRT23, KRT7, KRT8, KRTCAP2, KRTCAP3, KTN1, LAGE3, LAMP1, LAMP2, LAMTOR1, LAMTOR2, LAMTOR4, LAMTOR5, LAP3, LAPTM4A, LDHA, LDLRAD4, LEPROT, LGALS1, LGALS3, LGALS3BP, LITAF, LMAN1, LMAN2, LMNA, LPGAT1, LPP, LRP2, LRPAP1, LSM3, LSM4, LSM5, LSM7, LSM8, LTAP1, LTF, LY6E, MACROH2A1, MAFF, MAGED2, MAGI2, MANF, MAP1LC3B, MAPKAPK2, MAPRE1, MARCKSL1, MAST4, MCCC2, MDH1, MDH2, MDK, MEAF6, METAP2, METRN, MFSD1, MGP, MGST1, MGST2, MGST3, MICOS10, MICOS13, MIDN, MIEN1, MIF, MLEC, MLF1, MLF2, MLPH, MOB1A, MORF4L1, MORF4L2, MPC2, MPG, MRFAP1, MRPL14, MRPL18, MRPL20, MRPL24, MRPL33, MRPL40, MRPL41, MRPL51, MRPL55, MRPS15, MRPS16, MRPS21, MRPS24, MRPS30, MRPS33, MRPS34, MSI2, MTCH1, MTDH, MTPN, MUC1, MYADM, MYC, MYDGF, MYH9, MYL12A, MYL12B, MYL6, MYO6, MZT2A, MZT2B, NAA20, NAA38, NAA50, NACA, NAF1, NANS, NAP1L1, NAT1, NAXE, NDFIP1, NDUFA1, NDUFA11, NDUFA12, NDUFA13, NDUFA2, NDUFA3, NDUFA5, NDUFA6, NDUFA7, NDUFAB1, NDUFAF3, NDUFAF8, NDUFB1, NDUFB10, NDUFB11, NDUFB2, NDUFB3, NDUFB4, NDUFB5, NDUFB7, NDUFB8, NDUFB9, NDUFC1, NDUFC2, NDUFS2, NDUFS5, NDUFS6, NDUFS7, NDUFS8, NDUFV2, NECTIN2, NEDD8, NEFH, NENF, NEU1, NFE2L2, NFIC, NFIX, NFKBIA, NFKBIZ, NHERF1, NHP2, NICOL1, NINJ1, NIPSNAP2, NME1, NME2, NME3, NME4, NOL7, NONO, NOP10, NOP53, NOVA1, NPDC1, NPM1, NPY1R, NQO1, NR2F2, NR4A1, NR4A2, NRIP1, NSA2, NSD3, NT5DC1, NTRK2, NTS, NUCB1, NUCB2, NUCKS1, NUCLEOLIN, NUDC, NUPR1, OAT, OAZ1, OCIAD1, OCIAD2, OLA1, OS9, OSER1, OST4, OSTC, P4HB, P4HTM, PA2G4, PABPC1, PAFAH1B3, PAIP2, PAK2, PAM16, PARK7, PARP1, PBX1, PCBD1, PCBP1, PCBP2, PCM1, PCSK1, PDAP1, PDCD5, PDCD6, PDIA3, PDIA6, PDLIM1, PDLIM5, PDZK1, PEA15, PEBP1, PERP, PET100, PFDN2, PFDN5, PFN1, PGAM1, PGK1, PGLS, PGR, PHB1, PHB2, PHLDA2, PHPT1, PIGP, PIGT, PIM3, PIP, PKIB, PKM, PLA2G12A, PLAAT3, PLAAT4, PLAT, PLD3, PLK2, PLP2, PLPP2, PMAIP1, PMP22, PMVK, PNP, PNPLA8, PNRC2, PODXL2, POLD4, POLR1D, POLR2J, POLR2K, POLR2L, POMP, PON2, PPA1, PPDPF, PPIA, PPIB, PPIG, PPM1G, PPP1CA, PPP1CB, PPP1CC, PPP1R14B, PPP1R15A, PPP1R2, PPP2CA, PPP2R2A, PPP2R5A, PPP4C, PRDX1, PRDX2, PRDX3, PRDX4, PRDX5, PRDX6, PRELID1, PREX1, PRKAR1A, PRKDC, PRPF40A, PRR13, PRRC2C, PRSS23, PRXL2A, PSAP, PSD3, PSMA1, PSMA2, PSMA3, PSMA4, PSMA5, PSMA6, PSMA7, PSMB1, PSMB2, PSMB3, PSMB4, PSMB5, PSMB6, PSMB7, PSMB8, PSMB9, PSMD12, PSMD2, PSMD4, PSMD7, PSMD8, PSME1, PSME2, PTGES3, PTMA, PTMS, PTP4A2, PTTG1IP, PYCARD, QDPR, RAB10, RAB11A, RAB11FIP1, RAB13, RAB14, RAB1A, RAB25, RAB2A, RAB5C, RAB5IF, RAB7A, RABAC1, RABEP1, RAC1, RACK1, RAD21, RAD50, RALA, RAMP2, RAMP3, RAN, RANBP1, RBBP6, RBBP7, RBIS, RBM25, RBM3, RBM39, RBM4, RBM8A, RBMX, RBX1, RCN1, REEP5, RER1, REX1BD, RGS10, RGS16, RGS5, RHEB, RHOA, RHOB, RHOBTB3, RHOC, RNASEH2C, RNASEK, RNASET2, RNF130, RNF7, RNH1, ROMO1, RPA3, RPL10, RPL10A, RPL11, RPL12, RPL13, RPL13A, RPL14, RPL15, RPL17, RPL18, RPL18A, RPL19, RPL21, RPL22, RPL22L1, RPL23, RPL23A, RPL24, RPL26, RPL27, RPL27A, RPL28, RPL29, RPL3, RPL30, RPL31, RPL32, RPL34, RPL35, RPL35A, RPL36, RPL36A, RPL36AL, RPL37, RPL37A, RPL38, RPL39, RPL4, RPL41, RPL5, RPL6, RPL7, RPL7A, RPL8, RPL9, RPLP0, RPLP1, RPLP2, RPN2, RPS10, RPS11, RPS12, RPS13, RPS14, RPS15, RPS15A, RPS16, RPS17, RPS18, RPS19, RPS19BP1, RPS2, RPS20, RPS21, RPS23, RPS24, RPS25, RPS26, RPS27, RPS27A, RPS27L, RPS28, RPS29, RPS3, RPS3A, RPS4X, RPS5, RPS6, RPS7, RPS8, RPS9, RPSA, RRBP1, RSL1D1, RSL24D1, RSRC2, RTN1, RTN3, RTN4, RTRAF, RUNX1, RWDD1, RYBP, S100A1, S100A10, S100A11, S100A13, S100A14, S100A16, S100A6, SAP18, SAR1A, SAR1B, SARAF, SAT2, SBDS, SCAF11, SCAND1, SCARB2, SCCPDH, SCD, SCG3, SCP2, SDC2, SDF2L1, SDHC, SEC11A, SEC11C, SEC61B, SEC61G, SEC62, SELENOF, SELENOH, SELENOK, SELENOM, SELENOP, SELENOS, SELENOT, SELENOW, SEM1, SEPTIN2, SEPTIN7, SERBP1, SERF2, SERINC1, SERP1, SERPINA1, SERPINA3, SERPINA6, SERPINB1, SERPINB6, SERTAD1, SESTD1, SET, SEZ6L2, SF3B1, SF3B5, SF3B6, SH3BGRL, SH3GLB1, SIAH2, SIVA1, SKP1, SLC25A3, SLC25A4, SLC25A5, SLC25A6, SLC39A6, SLC3A2, SLC7A11, SLC7A2, SLIRP, SLITRK6, SLTM, SMDT1, SMIM14, SMIM22, SMIM26, SNRNP70, SNRPB, SNRPB2, SNRPD1, SNRPD2, SNRPE, SNRPF, SNRPG, SNU13, SNX3, SNX6, SOCS3, SOD1, SON, SOX4, SPCS1, SPCS2, SPCS3, SPINT2, SPTSSA, SQSTM1, SREBF1, SRI, SRP14, SRP19, SRP72, SRP9, SRRM1, SRRM2, SRSF11, SRSF2, SRSF3, SRSF7, SRSF9, SSB, SSBP1, SSR2, SSR3, SSR4, SSU72, ST13, STARD10, STC1, STIP1, STMN1, STMP1, STRAP, STUB1, SUB1, SUCO, SUMO1, SUMO2, SUMO3, SYAP1, SYF2, SYNCRIP, TACSTD2, TAF10, TAGLN2, TALDO1, TAPBP, TAX1BP1, TBC1D9, TBCA, TCEAL3, TCEAL4, TCF25, TCIM, TCP1, TECR, TENT5A, TERF2IP, TEX264, TFF1, TFF3, TGIF1, TGOLN2, THRAP3, TIMM13, TIMM17A, TIMP1, TIPARP, TKT, TLE5, TM4SF1, TM9SF3, TMA16, TMA7, TMBIM4, TMBIM6, TMCO1, TMED10, TMED2, TMED3, TMED4, TMED9, TMEM123, TMEM134, TMEM141, TMEM147, TMEM14B, TMEM14C, TMEM165, TMEM176B, TMEM179B, TMEM205, TMEM208, TMEM219, TMEM230, TMEM238, TMEM256, TMEM258, TMEM47, TMEM50A, TMEM59, TMEM9, TMOD3, TNFRSF12A, TNFSF10, TOB1, TOMM20, TOMM5, TOMM6, TOMM7, TOP1, TPD52, TPI1, TPM1, TPP1, TPR, TPRG1, TPT1, TRAM1, TRAPPC1, TRAPPC2L, TRAPPC5, TRIB1, TRIR, TRMT112, TRPA1, TRPS1, TSC22D1, TSC22D2, TSC22D3, TSNAX, TSPAN13, TSPO, TSTD1, TTC3, TUBA1A, TUBA1B, TUBA1C, TUBA4A, TUBB, TUBB2A, TUBB3, TUBB4B, TUFM, TUFT1, TXN, TXNDC17, TXNL1, TXNL4A, TXNRD1, UAP1, UBA52, UBALD2, UBB, UBC, UBE2B, UBE2D2, UBE2I, UBE2L3, UBE2M, UBE2N, UBE2R2, UBE2S, UBE2V1, UBL3, UBL5, UBXN1, UBXN4, UFC1, UFM1, UGDH, UQCC2, UQCR10, UQCR11, UQCRB, UQCRC1, UQCRC2, UQCRFS1, UQCRH, UQCRQ, USP14, UXT, VAMP2, VAMP8, VAPA, VCP, VDAC1, VDAC2, VDAC3, VGF, VKORC1, VPS28, VPS29, WASF2, WDR1, WDR83OS, WFDC2, WNK1, XBP1, XRCC5, XRCC6, XRN2, YBX1, YIF1A, YPEL5, YTHDF2, YWHAB, YWHAE, YWHAG, YWHAH, YWHAQ, YWHAZ, YY1, ZC3H12A, ZC3H15, ZCRB1, ZFAND2A, ZFP36, ZFP36L2, ZFTRAF1, ZG16B, ZNF593, ZNF706, ZNHIT1

Column: jci-135-180927-s159.xlsx-Figure_4-Unnamed_10; jci-135-180927-s159.xlsx-Figure_4-Unnamed_21; jci-135-180927-s159.xlsx-Figure_4-Unnamed_32
Genes (103): ACACA, ACTR2, ACTR3, ADCY2, AKT1, AKT1S1, AP2M1, ARF1, ARHGDIA, ARPC3, ATF1, CAB39, CAB39L, CALR, CAMK4, CDK1, CDK2, CDK4, CDKN1A, CDKN1B, CFL1, CLTC, CSNK2B, CXCR4, DAPP1, DDIT3, DUSP3, E2F1, ECSIT, EGFR, EIF4E, FASLG, FGF17, FGF22, FGF6, GNA14, GNGT1, GRB2, GSK3B, HRAS, HSP90B1, IL2RG, IL4, IRAK4, ITPR2, LCK, MAP2K3, MAP2K6, MAP3K7, MAPK1, MAPK10, MAPK8, MAPK9, MAPKAP1, MKNK1, MKNK2, MYD88, NCK1, NFKBIB, NGF, NOD1, PAK4, PDK1, PFN1, PIK3R3, PIKFYVE, PIN1, PITX2, PLA2G12A, PLCB1, PLCG1, PPP1CA, PPP2R1B, PRKAA2, PRKAG1, PRKAR2A, PRKCB, PTEN, PTPN11, RAC1, RAF1, RALB, RIPK1, RIT1, RPTOR, SFN, SLA, SLC2A1, SMAD2, SQSTM1, STAT2, TBK1, THEM4, TIAM1, TNFRSF1A, TRAF2, TRIB3, TSC2, UBE2D3, UBE2N, USP10, VAV3, YWHAB

Column: jci-135-180927-s159.xlsx-Figure_4-Unnamed_11; jci-135-180927-s159.xlsx-Figure_4-Unnamed_22; jci-135-180927-s159.xlsx-Figure_4-Unnamed_33
Genes (104): ACACA, ACTR2, ACTR3, ADCY2, AKT1, AKT1S1, AP2M1, ARF1, ARHGDIA, ARPC3, ATF1, CAB39, CAB39L, CALR, CAMK4, CDK1, CDK2, CDK4, CDKN1A, CDKN1B, CFL1, CLTC, CSNK2B, CXCR4, DAPP1, DDIT3, DUSP3, E2F1, ECSIT, EGFR, EIF4E, FASLG, FGF17, FGF22, FGF6, GNA14, GNGT1, GRB2, GSK3B, HRAS, HSP90B1, ID1, IL2RG, IL4, IRAK4, ITPR2, LCK, MAP2K3, MAP2K6, MAP3K7, MAPK1, MAPK10, MAPK8, MAPK9, MAPKAP1, MKNK1, MKNK2, MYD88, NCK1, NFKBIB, NGF, NOD1, PAK4, PDK1, PFN1, PIK3R3, PIKFYVE, PIN1, PITX2, PLA2G12A, PLCB1, PLCG1, PPP1CA, PPP2R1B, PRKAA2, PRKAG1, PRKAR2A, PRKCB, PTEN, PTPN11, RAC1, RAF1, RALB, RIPK1, RIT1, RPTOR, SFN, SLA, SLC2A1, SMAD2, SQSTM1, STAT2, TBK1, THEM4, TIAM1, TNFRSF1A, TRAF2, TRIB3, TSC2, UBE2D3, UBE2N, USP10, VAV3, YWHAB

Column: jci-135-180927-s159.xlsx-Figure_4-Unnamed_14
Genes (1343): ABHD12, ABHD2, ACADVL, ACAT1, ACBD3, ACOX2, ACTB, ACTG1, ACTR2, ACTR3, ADCY1, ADIRF, AGR2, AGR3, AHCYL1, AHSA1, AIMP1, AKAP9, AKIRIN2, AKR1A1, AKR1C1, AKR7A2, ALCAM, ALDH9A1, ALKBH7, ANAPC11, ANAPC16, ANKRD37, ANP32B, ANTKMT, ANXA2, AP1S1, AP2M1, AP2S1, APLP2, APOD, APP, APRT, AQP3, AREG, ARF1, ARF4, ARF6, ARHGDIA, ARHGDIB, ARID4B, ARL5A, ARL6IP1, ARL6IP4, ARL6IP5, ARL8B, ARLN, ARPC1A, ARPC1B, ARPC3, ARPC4, ARPC5, ASAH1, ASPH, ASPHD1, ATF3, ATF4, ATOSA, ATOX1, ATP5F1A, ATP5F1B, ATP5F1C, ATP5F1D, ATP5F1E, ATP5IF1, ATP5MC1, ATP5MC2, ATP5MC3, ATP5ME, ATP5MF, ATP5MG, ATP5MJ, ATP5MK, ATP5PB, ATP5PD, ATP5PF, ATP5PO, ATP6AP1, ATP6AP2, ATP6V0B, ATP6V0C, ATP6V0D1, ATP6V0E1, ATP6V1F, ATP6V1G1, ATRAID, ATRX, AURKAIP1, AZGP1, AZIN1, B2M, B4GALT1, BAG1, BAG3, BANF1, BAX, BAZ1A, BBLN, BCAM, BCAP31, BCL2, BHLHE40, BLOC1S1, BLVRB, BMPR1B, BNIP3L, BPTF, BRD2, BRI3, BRK1, BSCL2, BSG, BST2, BTF3, BTG2, BUB3, BUD23, BUD31, BZW1, BZW2, C11orf58, C12orf57, C18orf32, C19orf53, C1QBP, C1orf122, C1orf21, CA12, CA2, CACYBP, CALM1, CALM2, CALM3, CALML3, CALR, CALU, CAMK2N1, CAMLG, CANX, CAP1, CAPN2, CAPNS1, CAPZA1, CAPZA2, CAPZB, CARTPT, CAST, CBX3, CBX4, CCDC107, CCDC47, CCDC57, CCDC59, CCDC85B, CCND1, CCNH, CCNI, CCT2, CCT3, CCT4, CCT5, CCT6A, CCT7, CCT8, CD151, CD164, CD24, CD36, CD44, CD46, CD59, CD63, CD81, CD9, CDC42, CDH1, CDK2AP1, CDKN1A, CDV3, CEBPB, CEBPD, CEP15, CERS2, CFB, CFL1, CHCHD10, CHCHD2, CHCHD5, CHD4, CHGA, CHGB, CHLSN, CHMP2A, CHMP5, CHST1, CHURC1, CIAO2B, CIB1, CIRBP, CITED1, CITED2, CKLF, CKS2, CLDN3, CLDN4, CLDN7, CLEC11A, CLEC3A, CLIC1, CLTA, CLTB, CLTC, CLU, CMTM6, CNBP, CNIH4, CNPY2, COMMD3, COMMD6, COMT, COPE, COPS6, COPS9, COPZ1, COX14, COX16, COX17, COX20, COX4I1, COX5A, COX5B, COX6A1, COX6B1, COX6C, COX7A2, COX7A2L, COX7B, COX7C, COX8A, COXFA4, CP, CPB1, CPE, CPNE3, CRABP2, CREG1, CRIP1, CRIP2, CSDE1, CSNK2B, CSRNP1, CSRP1, CST3, CST6, CSTB, CTNNA1, CTSA, CTSD, CTSH, CUTA, CXCL14, CXXC5, CYB5A, CYB5R3, CYC1, CYCS, CYRIB, CYSTM1, DAD1, DBI, DCTN3, DCXR, DDAH2, DDIT3, DDIT4, DDRGK1, DDT, DDX17, DDX21, DDX24, DDX6, DEDD2, DEGS1, DEK, DHCR24, DHRS7, DNAJA1, DNAJA2, DNAJB1, DNAJB4, DNAJB6, DNAJB9, DNAJC1, DNAJC12, DNAJC19, DNAJC3, DNAJC8, DNPH1, DPM3, DPP7, DPY30, DRAP1, DSP, DSTN, DUSP1, DUSP2, DUSP23, DUSP4, DUSP5, DUT, DYNLL1, DYNLRB1, DYNLT1, DYNLT3, EBNA1BP2, ECH1, ECHS1, ECI1, ECM1, EDF1, EDIL3, EEF1A1, EEF1A2, EEF1B2, EEF1D, EEF1G, EEF2, EFNA1, EGR1, EGR3, EGR4, EID1, EIF1, EIF1AX, EIF1B, EIF2S2, EIF2S3, EIF3A, EIF3D, EIF3E, EIF3F, EIF3G, EIF3H, EIF3I, EIF3J, EIF3K, EIF3M, EIF4A1, EIF4A2, EIF4A3, EIF4B, EIF4H, EIF5A, EIF5B, EIF6, ELAPOR1, ELF3, ELL2, ELOB, ELOC, ELOVL5, ELP2, EMC3, EMC7, EMP2, ENO1, ENSA, ENY2, EPC1, EPCAM, EPHX1, EPRS1, ERGIC3, ERH, ERP29, ERP44, ERRFI1, ESR1, ETF1, ETFB, ETS2, EVA1B, EZR, F11R, FAAP20, FAM120A, FAM162A, FAM174A, FAM177A1, FAM241A, FASN, FAU, FBP1, FDPS, FIS1, FKBP4, FKBP8, FLNB, FOS, FOSB, FOXA1, FTH1, FXR1, FXYD3, FXYD5, G3BP1, GABARAP, GABARAPL2, GADD45A, GADD45B, GADD45G, GADD45GIP1, GAMT, GAPDH, GASK1B, GATA3, GCLC, GCLM, GCSH, GDF15, GDI2, GEM, GGCT, GHITM, GJA1, GLRX, GLUL, GNAI2, GNAI3, GNAS, GNB1, GNB2, GNG10, GNG5, GOLGA4, GPX4, GRB14, GRB2, GSPT1, GSTK1, GSTM3, GSTO1, GTF2H5, GTF2I, GTF3A, GTF3C6, GUK1, H1-10, H1-2, H2AC6, H2AJ, H2AZ1, H2AZ2, H2BC21, H3-3A, H3-3B, HACD3, HADHA, HAX1, HBEGF, HDGF, HDLBP, HERPUD1, HES1, HES4, HEXA, HEXB, HIGD1A, HIGD2A, HINT1, HIPK2, HLA-A, HLA-B, HLA-C, HM13, HMGA1, HMGB1, HMGB2, HMGB3, HMGN1, HMGN2, HMGN3, HMOX1, HNRNPA0, HNRNPA1, HNRNPA3, HNRNPAB, HNRNPC, HNRNPD, HNRNPDL, HNRNPF, HNRNPH3, HNRNPK, HNRNPM, HNRNPR, HP1BP3, HSBP1, HSD17B10, HSP90AA1, HSP90AB1, HSP90B1, HSPA1A, HSPA1B, HSPA4, HSPA5, HSPA6, HSPA8, HSPA9, HSPB1, HSPE1, HTATIP2, HTRA3, IARS2, ICAM1, ID3, IDI1, IDS, IER2, IER3, IER3IP1, IER5, IER5L, IFI27L2, IFI6, IFNGR2, IGFBP2, IGSF1, IL6ST, ILF2, IMPDH2, IQGAP1, IRF1, IRF2BP2, IRS2, IRX2, ISCU, ITGAV, ITM2B, ITPRID2, JAK1, JPT1, JTB, JUN, JUNB, JUND, KCNC2, KCNE4, KCNJ3, KCNK15, KDELR1, KDELR2, KHDRBS1, KIF5B, KLF10, KLF2, KLF6, KMT2E, KPNB1, KRT10, KRT15, KRT18, KRT19, KRT23, KRT7, KRT8, KRTCAP2, KRTCAP3, KTN1, LAGE3, LAMP1, LAMP2, LAMTOR1, LAMTOR2, LAMTOR4, LAMTOR5, LAP3, LAPTM4A, LDHA, LDLRAD4, LEPROT, LGALS1, LGALS3, LGALS3BP, LITAF, LMAN1, LMAN2, LMNA, LPGAT1, LPP, LRP2, LRPAP1, LTAP1, LTF, LY6E, MACROH2A1, MAFF, MAGED2, MAGI2, MANF, MAP1LC3B, MAPKAPK2, MAPRE1, MARCKSL1, MAST4, MCCC2, MDH1, MDH2, MDK, MEAF6, METAP2, METRN, MFSD1, MGP, MGST1, MGST2, MGST3, MICOS10, MICOS13, MIDN, MIEN1, MIF, MLEC, MLPH, MOB1A, MORF4L1, MORF4L2, MPC2, MPG, MRFAP1, MRPL14, MRPL18, MRPL20, MRPL24, MRPL33, MRPL40, MRPL41, MRPL51, MRPL55, MRPS15, MRPS16, MRPS21, MRPS24, MRPS30, MRPS33, MRPS34, MSI2, MTCH1, MTDH, MTPN, MUC1, MYADM, MYC, MYDGF, MYH9, MYL12A, MYL12B, MYL6, MYO6, MZT2A, MZT2B, NAA20, NAA38, NAA50, NACA, NAF1, NANS, NAP1L1, NAT1, NAXE, NDFIP1, NDUFA1, NDUFA11, NDUFA12, NDUFA13, NDUFA2, NDUFA3, NDUFA5, NDUFA6, NDUFA7, NDUFAB1, NDUFAF3, NDUFAF8, NDUFB1, NDUFB10, NDUFB11, NDUFB2, NDUFB3, NDUFB4, NDUFB5, NDUFB7, NDUFB8, NDUFB9, NDUFC1, NDUFC2, NDUFS2, NDUFS5, NDUFS6, NDUFS7, NDUFS8, NDUFV2, NECTIN2, NEDD8, NEFH, NENF, NEU1, NFE2L2, NFIC, NFIX, NFKBIA, NFKBIZ, NHERF1, NHP2, NICOL1, NINJ1, NIPSNAP2, NME1, NME2, NME3, NME4, NOL7, NONO, NOP10, NOP53, NOVA1, NPDC1, NPM1, NPY1R, NQO1, NR2F2, NR4A1, NR4A2, NRIP1, NSA2, NSD3, NT5DC1, NTRK2, NTS, NUCB1, NUCB2, NUCKS1, NUCLEOLIN, NUDC, NUPR1, OAT, OAZ1, OCIAD1, OCIAD2, OLA1, OS9, OSER1, OST4, OSTC, P4HB, P4HTM, PA2G4, PABPC1, PAFAH1B3, PAIP2, PAK2, PAM16, PARK7, PARP1, PBX1, PCBD1, PCBP1, PCBP2, PCM1, PCSK1, PDAP1, PDCD5, PDCD6, PDIA3, PDIA6, PDLIM1, PDLIM5, PDZK1, PEA15, PEBP1, PERP, PET100, PFDN2, PFDN5, PFN1, PGAM1, PGLS, PGR, PHB1, PHB2, PHLDA2, PHPT1, PIGP, PIGT, PIM3, PIP, PKIB, PKM, PLA2G12A, PLAAT3, PLAAT4, PLAT, PLD3, PLK2, PLP2, PLPP2, PMAIP1, PMP22, PMVK, PNP, PNPLA8, PNRC2, PODXL2, POLD4, POLR1D, POLR2J, POLR2K, POLR2L, POMP, PON2, PPA1, PPDPF, PPIA, PPIB, PPIG, PPM1G, PPP1CA, PPP1CB, PPP1CC, PPP1R14B, PPP1R15A, PPP1R2, PPP2CA, PPP2R2A, PPP2R5A, PPP4C, PRDX1, PRDX2, PRDX3, PRDX4, PRDX5, PRDX6, PRELID1, PREX1, PRKAR1A, PRKDC, PRPF40A, PRR13, PRRC2C, PRSS23, PRXL2A, PSAP, PSD3, PSMA1, PSMA2, PSMA3, PSMA4, PSMA5, PSMA6, PSMA7, PSMB1, PSMB2, PSMB3, PSMB4, PSMB5, PSMB6, PSMB7, PSMB8, PSMB9, PSMD12, PSMD2, PSMD4, PSMD7, PSMD8, PSME1, PSME2, PTGES3, PTMA, PTMS, PTP4A2, PTTG1IP, PYCARD, QDPR, RAB10, RAB11A, RAB11FIP1, RAB13, RAB14, RAB1A, RAB25, RAB2A, RAB5C, RAB5IF, RAB7A, RABAC1, RABEP1, RAC1, RACK1, RAD21, RAD50, RALA, RAMP2, RAMP3, RAN, RANBP1, RBBP6, RBBP7, RBIS, RBM25, RBM3, RBM39, RBM4, RBM8A, RBMX, RBX1, RCN1, REEP5, RER1, REX1BD, RGS10, RGS16, RGS5, RHEB, RHOA, RHOB, RHOBTB3, RHOC, RNASEH2C, RNASEK, RNASET2, RNF130, RNF7, RNH1, ROMO1, RPA3, RPL10, RPL10A, RPL11, RPL12, RPL13, RPL13A, RPL14, RPL15, RPL17, RPL18, RPL18A, RPL19, RPL21, RPL22, RPL22L1, RPL23, RPL23A, RPL24, RPL26, RPL27, RPL27A, RPL28, RPL29, RPL3, RPL30, RPL31, RPL32, RPL34, RPL35, RPL35A, RPL36, RPL36A, RPL36AL, RPL37, RPL37A, RPL38, RPL39, RPL4, RPL41, RPL5, RPL6, RPL7, RPL7A, RPL8, RPL9, RPLP0, RPLP1, RPLP2, RPN2, RPS10, RPS11, RPS12, RPS13, RPS14, RPS15, RPS15A, RPS16, RPS17, RPS18, RPS19, RPS19BP1, RPS2, RPS20, RPS21, RPS23, RPS24, RPS25, RPS26, RPS27, RPS27A, RPS27L, RPS28, RPS29, RPS3, RPS3A, RPS4X, RPS5, RPS6, RPS7, RPS8, RPS9, RPSA, RRBP1, RSL1D1, RSL24D1, RSRC2, RTN1, RTN3, RTN4, RTRAF, RUNX1, RWDD1, RYBP, S100A1, S100A10, S100A11, S100A13, S100A14, S100A16, S100A6, SAP18, SAR1A, SAR1B, SARAF, SAT2, SBDS, SCAF11, SCAND1, SCARB2, SCCPDH, SCD, SCG3, SCP2, SDC2, SDF2L1, SDHC, SEC11A, SEC11C, SEC61B, SEC61G, SEC62, SELENOF, SELENOH, SELENOK, SELENOM, SELENOP, SELENOS, SELENOT, SELENOW, SEM1, SEPTIN2, SEPTIN7, SERBP1, SERF2, SERINC1, SERP1, SERPINA1, SERPINA3, SERPINA6, SERPINB1, SERPINB6, SERTAD1, SESTD1, SET, SEZ6L2, SF3B1, SF3B5, SF3B6, SH3BGRL, SH3GLB1, SIAH2, SIVA1, SKP1, SLC25A3, SLC25A4, SLC25A5, SLC25A6, SLC39A6, SLC3A2, SLC7A11, SLC7A2, SLIRP, SLITRK6, SLTM, SMDT1, SMIM14, SMIM22, SMIM26, SNRNP70, SNRPB, SNRPB2, SNRPD1, SNRPD2, SNRPE, SNRPF, SNRPG, SNU13, SNX3, SNX6, SOCS3, SOD1, SON, SOX4, SPCS1, SPCS2, SPCS3, SPINT2, SPTSSA, SQSTM1, SREBF1, SRI, SRP14, SRP19, SRP72, SRP9, SRRM1, SRRM2, SRSF11, SRSF2, SRSF3, SRSF7, SRSF9, SSB, SSBP1, SSR2, SSR3, SSR4, SSU72, ST13, STARD10, STC1, STIP1, STMN1, STMP1, STRAP, STUB1, SUB1, SUCO, SUMO1, SUMO2, SUMO3, SYAP1, SYF2, SYNCRIP, TACSTD2, TAF10, TAGLN2, TALDO1, TAPBP, TAX1BP1, TBC1D9, TBCA, TCEAL3, TCEAL4, TCF25, TCIM, TCP1, TECR, TENT5A, TERF2IP, TEX264, TFF1, TFF3, TGIF1, TGOLN2, THRAP3, TIMM13, TIMM17A, TIMP1, TIPARP, TKT, TLE5, TM4SF1, TM9SF3, TMA16, TMA7, TMBIM4, TMBIM6, TMCO1, TMED10, TMED2, TMED3, TMED4, TMED9, TMEM123, TMEM134, TMEM141, TMEM147, TMEM14B, TMEM14C, TMEM165, TMEM176B, TMEM179B, TMEM205, TMEM208, TMEM219, TMEM230, TMEM238, TMEM256, TMEM258, TMEM47, TMEM50A, TMEM59, TMEM9, TMOD3, TNFRSF12A, TNFSF10, TOB1, TOMM20, TOMM5, TOMM6, TOMM7, TPD52, TPI1, TPM1, TPP1, TPR, TPRG1, TPT1, TRAM1, TRAPPC1, TRAPPC2L, TRAPPC5, TRIB1, TRIR, TRMT112, TRPA1, TRPS1, TSC22D1, TSC22D2, TSC22D3, TSNAX, TSPAN13, TSPO, TSTD1, TTC3, TUBA1A, TUBA1B, TUBA1C, TUBA4A, TUBB, TUBB2A, TUBB3, TUBB4B, TUFM, TUFT1, TXN, TXNDC17, TXNL1, TXNL4A, TXNRD1, UAP1, UBA52, UBALD2, UBB, UBC, UBE2B, UBE2D2, UBE2I, UBE2L3, UBE2M, UBE2N, UBE2R2, UBE2S, UBE2V1, UBL3, UBL5, UBXN1, UBXN4, UFC1, UFM1, UGDH, UQCC2, UQCR10, UQCR11, UQCRB, UQCRC1, UQCRC2, UQCRFS1, UQCRH, UQCRQ, USP14, UXT, VAMP2, VAMP8, VAPA, VCP, VDAC1, VDAC2, VDAC3, VGF, VKORC1, VPS28, VPS29, WASF2, WDR1, WDR83OS, WFDC2, WNK1, XBP1, XRCC5, XRCC6, XRN2, YBX1, YIF1A, YPEL5, YTHDF2, YWHAB, YWHAE, YWHAG, YWHAH, YWHAQ, YWHAZ, YY1, ZC3H12A, ZC3H15, ZCRB1, ZFAND2A, ZFP36, ZFP36L2, ZFTRAF1, ZG16B, ZNF593, ZNF706, ZNHIT1
